Paper: PMC8335401
Gene lists read by software from the paper's tables and supplementary files (Rummagene). Names were converted to human gene symbols, whatever the organism studied; row order is not kept.

Column: Table_1.DOCX-0-Gene
Caption: and heterozygosity (>±3 SD) rates (33). We finally retained 30 out of 120 SNPs (**Supplementary Table 1**)  Click here for additional data file
Genes (5): ALDH2 EDN1 GUCY1A1 NOS3 ROCK2
